Paper: PMC9206324 (part 1 of 2)
Source: Rummagene, which extracts columns of genes from supplementary tables. Genes are given as human symbols even where the study used another organism, and not in the table's order.

Column: 12943_2022_1597_MOESM8_ESM.xlsx-bulk_RNAseq_DGEA-Feature
Caption: most upregulated genes, a finding that was confirmed using IF on cultivated EC (Fig. **3**)  Additional file 8: S3. Bulk RNA-seq: differentially expressed genes between cultured TEC and NEC
Genes (493): FOSB, RBSN, TRAPPC12, DNAJC22, EXOC3, DNAJC24, ENDOD1, EEIG2, SMIM10, MORN1, IFNGR2, HLA-DMA, TMEM100, ZFTA, RFX3, ING4, MMAB, ZSCAN12, TAOK3, PPP1R9A, CCDC184, OSBPL2, RARG, BORA, LEO1, ELOC, TRIM14, FAF2, STRAP, DESI2, RAET1E, XRCC2, PTGIR, FIBCD1, ELOB, VAPB, SLC13A3, NXPH4, MNT, KCNJ6, C3orf18, F8, KLHL15, ZNF567, NR4A1, HOMEZ, PAQR4, TRIM22, CEP63, MFF, TMEM63A, CEP15, ITCH, C3orf62, UBR2, JAK2, ZNF420, CLMB, DCAF4L1, DAW1, PIGX, BSG, ZNF365, UNKL, ZNF813, ZNF799, NAA60, MOAP1, PATZ1, ST6GAL1, ANK1, CLDN23, SMIM10L2A, PHYHIP, CSRP2, CCDC125, TBCEL, MAP3K12, BOLA3, KRT8, C5orf34, TOMM5, PNRC1, KLF4, ECM1, CLCN6, KANSL1, MPC1, PHF7, SP4, ALMS1, BBOF1, ARHGAP45, PNMA8A, CREG2, NOL8, TPRN, SERPINB9, HPX, NLK, RPRD1B, TRMT44, KICS2, NANOS1, KCNE5, OXR1, TNIP2, ORMDL3, PTGR2, CCDC171, DOCK6, NPIPB4, POPDC2, SCUBE3, MEIG1, CCDC30, HTR7, PGAP2, CITED1, GSDMD, PNKP, PACC1, IL31RA, UQCC6, DNAJC12, CAND2, ETFB, CXCL1, SLC16A12, TMEM170A, ANO6, AATF, HIKESHI, CCDC93, HOXA11, ZNF845, IFT57, FAM219A, MTM1, RNASE6, ZBTB45, VTI1B, MT-ATP8, LIG4, POLR3H, LAMA1, ZNF174, ZNF546, COG5, RWDD2B, TMX2, BBS10, CEP19, TSFM, SMG9, FOXF2, DOCK9, NECAP1, TRAPPC2, SLC2A10, SPPL2A, CCN5, HABP4, SMIM19, BEST1, AASDHPPT, ANKRD40, NNAT, GADL1, PLAC9, PLAC8L1, VCP, RHOT2, EXOSC3, FSIP1, RENBP, HERC5, FUT8, SLC9B1, TULP3, MPV17L2, PHEX, EVC, MAGI2, NCDN, ICE2, TAF1C, SH3RF1, SENP5, H4C8, SC5D, PAK3, IGFBP6, TRIOBP, TNFRSF10C, TBC1D31, EZH1, ZNF273, PRRX2, BAG1, ISL2, PTPRE, GCKR, POLB, DCAF17, GLCCI1, DLX2, PINLYP, ZNF575, ING2, ING3, NDUFA12, INTS9, PUS10, ZNF841, CPT1C, ANO3, LRIG1, ZNF222, CLPB, SLC16A14, GNB2, EEF2K, CA8, TWIST1, PPARD, ASS1, AGMO, L3HYPDH, EHD4, LSMEM1, FOXL1, EIF4A2, FAM111A, FKTN, CCNH, GNPNAT1, MYLK4, ZNF486, SLC35D1, OST4, ITGA2, VEZF1, UEVLD, ARHGAP18, XPNPEP1, DGCR2, HSBP1, TANC1, TMEM8B, CAVIN2, TMEM14C, POMZP3, CMSS1, TMUB1, TMCO6, GCLC, MORN3, SLF1, SGSM1, ZNF341, SIX1, DZIP1, WWP1, CADM4, SCG5, TIAM1, SH3BP4, FAM120C, PNO1, GORASP1, KCNAB2, RUNX1, IVNS1ABP, SPEF2, DHX34, ZNF717, MELTF, B3GNT9, PIK3CD, ARL4D, C6orf141, CPSF2, GIPC3, PRICKLE3, MSRB2, CAMK2B, PHETA1, STK3, ABHD18, B3GALT4, CEP83, HSF2, IL15RA, LONRF1, APLF, TAPT1, CTF1, RBM27, NEURL3, EPB41L1, PRDM8, ARHGEF12, DOK3, ANO1, MC1R, ACBD5, SEMA6D, ERG28, VDR, ELOVL6, GCN1, CERK, COG1, PDCL, PROSER2, NARS2, EOLA2, IRX2, GLA, KRTCAP3, TARS2, PDP1, ARMH4, ZBTB14, CRELD2, ZNF14, SLC12A8, SIRT2, NSMF, MEX3B, PRCD, RGS12, HINFP, GPR37, YPEL2, RNF14, ZNF473, APLP1, CYTH2, PSD4, ZNF16, EMC4, NAF1, RPP25, PLEKHG4B, MROH1, FUT4, TRIM4, PRR16, TNFRSF14, SAR1A, UBE2S, CXCL12, PLPP3, WRAP73, ATP6V1G2, MT1X, RPL36A, SEC22A, ZNF44, GNPAT, MAP3K1, NUDT2, MOCS2, CRELD1, POLG, TASOR, ZNF503, ZNF140, KHNYN, AFTPH, PCOLCE2, COL27A1, SMIM43, BRIX1, EXOSC9, INPP4B, PIGP, NPW, MATN3, HOXB3, BMPR1A, ZNF248, SLC23A3, PCCA, RGP1, RPF2, ZNF776, ZBED4, ZNF211, RSBN1, ZNF329, PLEKHN1, CEBPZ, SFI1, BEND7, SPTBN2, CCL20, TEPSIN, RAB4A, NECTIN1, TLR6, EIF3C, PTCH1, NVL, RNF2, TRIM39, METAP1D, IPO13, IFT88, SIN3A, ZNF529, EYA4, CNOT6L, ZNF160, EPM2A, BMAL2, PGS1, PANK2, SNX30, SOX7, PFN2, CARD6, TUB, CNTNAP1, CAMK1, SLC25A14, C21orf58, TXNDC15, SUSD2, PES1, ATP6V1E2, BRF2, CRIPT, SNRNP200, ZZEF1, PRELID2, RBM48, WNT16, AKR1B10, RIOX1, FAM174B, FZD2, YPEL4, APEH, LDLRAD4, KCNQ5, GIPC1, NT5C3B, CRYGS, PCSK9, S1PR5, MAP2K4, DCUN1D1, GOLGA6L9, LYRM7, SAMD11, PDCD5, IGFBP1, SNAI2, NUDT16, NEGR1, MTFR2, NR1D1, LSM12, NHLRC1, CXXC5, COQ8B, VMA21, CDC23, PIGO, PKNOX2, AP3S2, MYPOP, ADD2, STX1A, BTBD10, TMEM185A, RP9, FEM1A, TIMP3, MRPS28, EID3, COQ2, IPO11, ZUP1, CYCS, PLOD3, DHRS13, MRPL30, DPCD, CDK20

Column: 12943_2022_1597_MOESM10_ESM.xlsx-scRNAseq_DGE-Feature
Caption: from four PCa patients (Fig. 4A, and Table S2). t-SNE visualization and clustering of 16,**5**  Additional file 10: S5. Single-cell RNA sequencing: scRNAseq_DGE: differentially expressed genes between tumor and benign conditions, scRNAseq_DGE_arterial_NEC_vs_TEC:gene list discriminating NEC versus TEC by scRNAseq,All_Clusters_GeneList:maker genes differentiating the cell clusters by scRNAseq, M1_vs_M2_GeneList: gene list differentiating between M1 and M2 macrophages by scRNAseq, Endothelial_Clusters_GeneList:gene list for Tip cells, Immature cells Venous plexus and Artery Endothelial clusters by scRNA-seq
Genes (222): ASRGL1, SFXN5, IGFBP4, GPRC5B, MDK, ANXA2, LRMDA, MRPL4, SLC7A6OS, CDC50A, TRIL, PIK3C2A, ESR2, IL15RA, SULT1B1, SERF2, ID1, CRYBG3, ARID5A, OSBPL1A, RAD50, HNRNPAB, SECTM1, CLIC2, NHLRC2, SOX18, OR51E2, UBN2, TIMP1, FKBPL, CALCRL, IQGAP1, RPL17, PARP8, MED4, KCND3, SLC25A29, ZCCHC3, RAB3GAP1, IL32, ARHGAP4, DHX35, NEBL, RPL36A, PPP1R9A, WWTR1, CD74, RIPOR2, CD109, NPTXR, PPIC, HNRNPA1, PTMS, TMEM50A, KLF12, CHD3, CD58, CD81, APCDD1, ATP8B1, TMPRSS2, ATP2A2, THY1, SPON2, PAPSS2, PRSS23, KLF13, PEX39, PARP9, CRIP2, CDKN2D, GAS6, MRPL20, TSHZ2, DSTN, DDIT3, SLC8A1, TMSB10, PRKAG2, AGR2, ADAMTS6, EMP3, LAMTOR2, ATP1B3, TMOD3, SIPA1L2, POLR3A, ROR1, LIFR, CYTH1, GPIHBP1, LTBP1, SRP72, LSM6, KLK3, TUBA1C, YAF2, PCTP, MAF, PTTG1IP, IFITM3, MAFB, FOLH1, SPAST, AHCY, PTGER4, FAM162A, MT2A, ZNF91, SELENOM, NPY, ANXA5, PPA1, RMI1, NASP, ZNF273, PLA2G2A, CDO1, EPC2, STXBP6, MAN1A1, SLFN5, ANKRD46, GIMAP6, SPINT2, PRKACA, YWHAH, GNAQ, RPS10, SOCS5, RPS26, CYFIP1, PKN3, RAMP3, ADGRL4, SMTN, F2R, KPNA2, PCDHGB7, PTGES2, HLA-DMB, TMCO1, ATP2C1, FLYWCH2, SRP14, SPARCL1, BLOC1S1, CXCL12, SP140L, MYC, EVA1C, CRYBG1, RBPMS, SCARB1, ERC1, SCARF1, GJA4, INO80E, PKM, RSPO3, CALM1, GPRIN3, KCNC2, RCN1, GAPDH, IFITM2, ACTN4, FEZ2, STEAP4, SAT1, ENPP4, PLPP1, SFMBT1, KLK2, RPS21, DDX41, PODXL, RRP36, ARL6IP1, UBE2E2, CTSC, GLUL, CLDN10, FTL, CCDC69, SULF1, KLHL42, AP1S2, S100A11, ABCB1, ABI3BP, KITLG, RPS8, SNRPD3, PSMA4, MALT1, NPRL2, ABCG2, SNX19, JUP, POLH, CCND1, TRMT112, HEG1, DBI, S100A4, IL3RA, TM4SF1, FUBP3, STC1, PREPL, REXO2, SPATA2L, EGFL7, S100A6, CCDC3, STOM, REX1BD, MROH1, MYL12B, NHERF2, KRT18

Column: 12943_2022_1597_MOESM10_ESM.xlsx-All_Clusters_GeneList-Unnamed_1
Genes (90): SELL, CD79A, RPS18, SP110, BTG1, RPS20, RPSA, BANK1, JUND, POU2F2, TENT5C, RIPOR2, YPEL5, JCHAIN, RPS27A, CD83, CD79B, PDE4B, RPL13A, RPL30, ADAM28, HLA-DRA, CXCR4, HERPUD1, RPS23, RPL11, RPS10, LY9, BCL11A, STK4, SMCHD1, HLA-DQB1, CYBA, EEF1B2, CYTIP, CD37, RPS26, TNFRSF13C, RPS5, RPL18A, RPL23A, BLK, SP140, MS4A1, TNFSF9, RPS21, NFKBID, REL, HLA-DQA2, RPS25, RPS8, HLA-DRB5, CD74, IRF8, RPL39, KLF2, SPIB, CD69, STK17A, HLA-DPB1, RPL32, GNG7, CD55, TSC22D3, HLA-DRB1, PRDM2, EZR, RALGPS2, HLA-DPA1, CCR7, HLA-DQA1, RHOH, TNFRSF13B, NCF1, SMAP2, RPS12, VPREB3, GPR183, RPLP2, RPL8, RPS29, ARHGAP24, SNX2, CD52, FCMR, LTB, RPL21, RBM38, RPS27, NOP53

Column: 12943_2022_1597_MOESM10_ESM.xlsx-All_Clusters_GeneList-Lymphocytes
Genes (98): RPL30, LIMD2, FYB1, TSC22D3, RPL13, CITED2, RPL10, GIMAP7, SPOCK2, RPS18, CD48, RAC2, CD96, KLRB1, BCL11B, HCST, RPS27, RPS14, JUN, GMFG, RPL23A, RPL41, CYTIP, CD3G, RPL21, EML4, CORO1A, RPS10, RPL28, ARHGDIB, CD69, CXCR4, RPS15A, EEF1B2, RGS1, CD40LG, RPLP1, RPS25, AAK1, PIK3IP1, RPS19, PTPRC, RPL39, LTB, RPL19, STK17A, RPL34, IL2RG, RPS26, RORA, RPS21, ETS1, IL7R, DDIT4, RPS29, CCR7, RPLP2, ACAP1, IL32, TCF7, EVL, RPL14, NCOR2, CCL5, TNFAIP3, LCK, RPL37, PPP2R5C, CD2, S100A4, LDHB, RPL35A, STK17B, RPS28, ARL4C, FXYD5, BTG1, LEPROTL1, PTGER4, DNAJB1, RPL36, RPS12, RPS27A, CD52, RGCC, RPL38, RPS3, CLEC2D, RPL32, KLF6, ANXA1, ICOS, ZFP36L2, JUNB, RPSA, CD3D, TNFRSF25, CD3E

Column: 12943_2022_1597_MOESM10_ESM.xlsx-All_Clusters_GeneList-Unnamed_3
Genes (97): BIRC3, ZNF331, IL2RG, CD3G, SKAP1, RPS29, CXCR4, ITGA4, RPS26, CD69, STK17B, S100A4, CD28, EZR, RNF19A, FXYD5, ARHGDIB, DDIT4, PBXIP1, TSC22D3, KLRB1, ACAP1, LSP1, CDKN1B, GMFG, CD96, RGCC, HCST, RAC2, PMAIP1, FNBP1, CD52, UBC, CD3E, PHLDA1, TNFAIP3, CREM, CD7, IL7R, SH2D2A, RGS1, EML4, NCOR2, LEPROTL1, BICDL1, RPL28, CEMIP2, SPOCK2, CYTIP, UCP2, DUSP4, ANKRD12, LCK, SUB1, TNFRSF18, B2M, HLA-A, ISG20, ICOS, SLA, TMSB4X, SRGN, TIGIT, ETS1, TNFRSF25, CD2, CD27, TENT5C, BATF, PFN1, MAF, ARID5B, TNFRSF4, CLEC2D, SH3BGRL3, LTB, BTG1, FYN, TBC1D4, EVL, DUSP2, CD3D, CD44, SAMSN1, RORA, SARAF, PTPRC, IL32, MT2A, CORO1A, FAM107B, RHOH, ZC3H12D, LAT, GAPDH, SOCS1, CTLA4

Column: 12943_2022_1597_MOESM10_ESM.xlsx-All_Clusters_GeneList-Unnamed_4
Genes (96): SYTL3, JUND, CCL4, EVI2A, SAMSN1, ITGA1, ACAP1, CD48, CST7, PTGER4, CORO1A, NR4A2, DUSP2, GZMB, PARP8, LEPROTL1, DDX24, CXCR6, TNF, YPEL5, CD8B, HCST, ALOX5AP, PDCD4, XCL1, XCL2, NKG7, APOBEC3G, CD3E, GZMA, CD2, GZMH, SH3BGRL3, PTPRC, RAC2, CD3D, IL7R, CD7, FYB1, CKLF, TMSB4X, IL2RG, STK17A, ID2, MYL12A, CTSW, PTPN22, KLRB1, BTG1, FASLG, ZNF683, CCL4L2, RPS29, RORA, PPP2R5C, EVL, TSC22D3, SRSF7, CD52, CLEC2B, KLRC1, IFNG, GABARAPL1, RUNX3, LCK, CITED2, STAT4, HOPX, KLF6, ARL4C, CLEC2D, CYTIP, TNFAIP3, CD3G, CD69, GPR65, KLRD1, SPRY1, RPS27, THEMIS, ARHGAP9, GZMM, NCOR2, ANXA1, CDKN1B, TSPYL2, RGS1, LDLRAD4, IL32, STK17B, S100A4, CD96, CD8A, CXCR4, CCL5, ZFP36L2

Column: 12943_2022_1597_MOESM10_ESM.xlsx-All_Clusters_GeneList-Unnamed_5
Genes (94): CD3E, HSP90AA1, KLRG1, CCL4L2, RPL28, BTG1, XCL2, STK17B, HLA-A, TNF, ACAP1, GNLY, CD3D, GIMAP7, RPS27, CXCR4, STK17A, RAC2, CD7, CD3G, GIMAP4, GZMA, SAMD3, IL2RG, CTSW, CRTAM, ZFP36L2, RPS3, KLRD1, DNAJB1, CD48, S100A4, IL32, IKZF3, TMSB4X, GZMH, RPS15A, CORO1A, PRF1, LTB, CDC42SE2, HLA-C, NKG7, GZMM, TSC22D3, CLEC2B, CD8B, MYL12A, HLA-F, HLA-B, ARL4C, CD52, CST7, DUSP2, CLEC2D, CYTIP, LCK, IL7R, CD8A, SH2D1A, CD69, PYHIN1, ITGA4, B2M, GZMB, SH3BGRL3, PFN1, PTPRC, LYAR, PPP2R5C, IKZF1, RPS29, TUBA4A, EVL, TBC1D10C, GZMK, CCL4, IFNG, BIN2, CCL5, TIGIT, RUNX3, CD2, SRSF7, NCOR2, APOBEC3G, CD247, HCST, STK4, HSPA8, PSMB9, PIK3R1, ARHGDIB, CD96

Column: 12943_2022_1597_MOESM10_ESM.xlsx-All_Clusters_GeneList-Unnamed_6
Genes (99): PTPN4, GNG2, HLA-C, LCP1, ARHGDIB, KLRD1, MBP, RNF213, RUNX3, EMP3, MATK, RAP1B, CORO1A, CLIC3, JAK1, IRF1, CD7, CD247, NHERF1, GNLY, UCP2, KLRF1, CTSW, TGFB1, CFL1, CDC42SE1, CX3CR1, IFITM2, NKG7, CCL4, EFHD2, TBC1D10C, CST7, B2M, PPP2R5C, IL2RB, IL2RG, MYL12A, APOBEC3G, FCRL6, ARL4C, ITGB2, CALM1, FCGR3A, ARPC2, HCST, SAMD3, PLEK, GZMH, GZMA, KLF2, XCL2, SPON2, S1PR5, ID2, CYBA, CCL3, LITAF, IFNG, BIN2, ZAP70, PYHIN1, OSTF1, CD53, PRF1, ABHD17A, LIMD2, ADGRG1, METRNL, MYOM2, CCND3, GZMB, SKAP1, KLRB1, HOPX, FGFBP2, CEMIP2, GIMAP7, RAC2, CCL5, C12orf75, GZMM, SLA, PTGDR, RIPOR2, SPN, TYROBP, PLAC8, PTPRC, EVL, CLEC2B, SH3BGRL3, IL32, MYBL1, S100A4, CCL4L2, TXK, PFN1, DOK2

Column: 12943_2022_1597_MOESM10_ESM.xlsx-All_Clusters_GeneList-Epithelial_cells
Genes (100): AQP3, KRT19, WFDC2, ID1, KRT18, MUC1, IGFBP3, KRT23, S100P, ZFP36L1, GDF15, PSCA, OLFM4, PPP1R1B, S100A6, HSPB1, MUC4, CLU, RHOV, SCGB1A1, BAG1, PLPP2, PPDPF, FXYD3, ABHD11, DSP, ATP1B1, TOB1, SMIM22, VMP1, LIPH, TSC22D1, CRABP2, SPINT2, F3, S100A11, KRT7, CD82, KRT17, ADGRF1, GSTP1, ELF3, TSPAN3, SOX9, CLDN7, TM4SF1, SLPI, RARRES1, LXN, PIGR, ASS1, PHLDA2, CEBPB, ATF3, TSPAN1, KLF5, CLDN4, PER2, CLDN3, GPRC5A, CP, HEBP2, TACSTD2, ANXA2, AZGP1, MEIS2, LMO7, LGALS3, MMP7, CYP4B1, PDZK1IP1, CRACR2B, DUSP5, EZR, RAB11FIP1, PERP, SCGB3A1, WEE1, CXCL17, UPK1A, FAM3D, CXADR, DUSP4, EHF, ZG16B, SELENBP1, TFF1, CD9, C19orf33, NCOA7, SDC4, SCCPDH, SCUBE2, LCN2, KRT8, EPCAM, HES1, TNFSF10, PIM3, AGR2

Column: 12943_2022_1597_MOESM10_ESM.xlsx-All_Clusters_GeneList-Unnamed_8
Genes (99): APLP2, KLK3, DBI, CREB3L4, ZNF761, KRT18, NCAPD3, LRRC26, SPDEF, PTPRF, IDH1, HOXB13, TACSTD2, TBX3, MESP1, TSPAN8, HERPUD1, BNIP3, PPP3CA, PRDX6, ERGIC1, ZG16B, FXYD3, CLDN4, DHRS7, XBP1, KLK2, PPDPF, DSP, MPC2, HEBP2, PLA2G2A, DCXR, ACSL3, PMEPA1, CKB, SLC44A4, KLK11, MSMB, AZGP1, STEAP1, SCD, SLC45A3, RCAN3, PLPP5, GOLGB1, CPE, MT1G, NEFH, PDIA3, ATP2C1, NANS, SEC11C, NBL1, SPINT2, TMEM141, TSTD1, FOXA1, BASP1, TMEM59, ALDH1A3, KRT8, NPDC1, KLK4, ZNF532, NUPR1, CD46, PTMS, PRAC1, ANTXR2, NIPAL3, MIA3, SMS, STEAP2, NDRG1, NPY, UQCRQ, ADIRF, SLC30A4, SLC39A6, TM9SF3, CD177, MT1E, ADI1, RAB3B, SORD, DHCR24, AMD1, NEDD4L, CDC42EP5, NKX3-1, TSPAN1, CDH1, TMPRSS2, CD9, TPD52, VEGFA, RDH11, ARG2

Column: 12943_2022_1597_MOESM10_ESM.xlsx-All_Clusters_GeneList-Unnamed_9
Genes (96): GALNT7, CREB3L4, ARFGEF3, EEF2, F3, SPON2, STEAP4, NPY, PLPP5, FXYD3, ERGIC1, RAB3B, FOXA1, SSR4, PRAC1, SPOCK1, PDLIM5, EPCAM, RDH11, PPP3CA, SEC11C, OR51E2, NEDD4L, MYO6, SLC39A6, KLK11, KLK2, PLPP1, NME4, TM9SF3, SLC44A4, MIA3, NUPR1, KCNN2, SH3RF1, GLMP, ACSL3, P4HB, CKB, KLK4, MCCC2, EHF, TPD52, TCEA3, HOMER2, COXFA4L3, CDK19, HOXB13, TMC5, DHRS7, HSP90B1, ELK4, CLDN3, KLK3, FOLH1, GTF3C6, MPC2, KRT18, GUCY1A1, TSPAN13, AGR2, SLC45A3, ALDH1A3, MLPH, RAMP1, AMD1, STEAP2, ZKSCAN1, SLC4A4, PDIA3, CYB5A, HDLBP, ABCC4, SLC12A2, HEBP2, MARCKSL1, TMEFF2, NKX3-1, MT-ND4L, ATP6V1G1, REXO2, AZGP1, TSTD1, NAALADL2, DDT, GOLM1, PMEPA1, SPDEF, ERG, TRPM4, TMPRSS2, TMEM141, KCNC2, ZG16B, SMIM22, TSPAN1

Column: 12943_2022_1597_MOESM10_ESM.xlsx-All_Clusters_GeneList-Unnamed_10
Genes (100): WFDC2, TBX3, EHF, TSPAN8, FARP1, PDZK1IP1, TMC5, SDC2, ATP1A1, SCUBE2, MAP1B, C3, TMEM123, KRT8, CLDN3, DUSP23, S100A13, TGM2, KRTCAP3, TSPAN1, PPP1R1B, AZGP1, ANXA2, SCNN1A, NUPR1, ADIRF, AGR2, PTPRK, PERP, KRT19, LTF, PLPP2, THSD4, ZKSCAN1, CXADR, SLC40A1, CLDN7, SRI, SPINT2, PPDPF, NFIB, MGP, LGALS3, ALCAM, SOX4, TSC22D1, TNFSF10, SOD2, ELF3, LXN, KRT18, HES1, SOX9, FHL2, SEC11C, SLPI, ZFP36L1, SPINT1, DSTN, MMP7, MDK, BACE2, CFTR, CHPT1, C1R, SLC10A4, SORL1, CP, CD47, CD24, RARRES1, CLDN4, KLK11, FXYD3, XBP1, DSP, IFITM3, TACSTD2, CEBPD, S100A11, NPC2, FOXA1, SORD, ERBB3, SLC4A4, TSTD1, SYNE2, KRT7, ATP1B1, ARID5B, TMEM59, SLC44A4, VSIG2, CD9, PRAC1, LIMCH1, EPCAM, GNPTAB, REXO2, ANXA3

Column: 12943_2022_1597_MOESM10_ESM.xlsx-All_Clusters_GeneList-Unnamed_11
Genes (98): RPLP1, DEFB1, CXADR, KRT5, SLC1A5, SFN, ID1, ELF3, S100A2, PRAC1, BTF3, RPS21, CD9, RPL36, GSTP1, AQP3, KRT18, RPS19, RPL5, KRT17, RPS5, GADD45A, EGR1, RPL41, ZFP36L1, HSP90AB1, TNFSF10, MT1X, DMKN, RPS4X, MT-ND3, S100A11, HES1, DLK2, EHF, FXYD3, DSP, SCPEP1, THSD4, ATP1B1, RPL34, HSPB1, LAMB3, PITX1, TACSTD2, MEIS2, RND3, IGFBP2, CLDN4, TP63, KRT15, FAM133B, TUBB4B, RPLP0, MPZL2, FOXQ1, KLF5, CLU, ITGA2, SPINT2, BTG2, SDC1, FHL2, JUN, KRT8, EGFR, NTN4, NUPR1, ACTG1, WFDC2, DST, YBX3, POLR1D, ATF3, DHRS3, BTG3, KRT19, ANXA2, PERP, RPS18, RPL14, KRT7, IER3, LIMA1, RPL8, SLC14A1, MARCKS, SFRP1, RPL12, TRIM29, TOB1, CLDN1, RACK1, LY6E, FLRT3, PRDX5, RPL10A, PDLIM1
